Paper: PMC13690878
Gene lists read by software from the paper's tables and supplementary files (Rummagene). Names were converted to human gene symbols, whatever the organism studied; row order is not kept.

Column: v1.xml-Table_2-Marker_pg_ml
Genes (6): ACP5 DKK1 IL6 SPP1 TNFRSF11B TNFSF11
